Source: Rummagene, which extracts columns of genes from supplementary tables. Genes are given as human symbols even where the study used another organism, and not in the table's order.

Genes (9): ARID1A, AXIN2, ATM, BMPR1A, APC, BLM, BARD1, AR, ATR
Column: 13073_2024_1413_MOESM1_ESM.pdf-4-AKT1

Genes (9): CDK4, CDK12, BRIP1, BRCA1, CCND3, CDH1, BRCA2, CCNE1, BTG2
Column: 13073_2024_1413_MOESM1_ESM.pdf-4-BRAF

Genes (9): DDR2, EGFR, EMSY, CSMD3, CHEK2, CTCF, CHEK1, ELF3, EP300
Column: 13073_2024_1413_MOESM1_ESM.pdf-4-CDKN2A

Genes (9): FBXW7, FANCL, ABRAXAS1, FANCA, ERCC1, FANCI, ERBB2, ERCC3, FANCM
Column: 13073_2024_1413_MOESM1_ESM.pdf-4-EPCAM

Genes (9): FGFR2, FOXA1, GREM1, GALNT12, FOXQ1, FGFR3, GATA3, HDAC2, FGFR4
Column: 13073_2024_1413_MOESM1_ESM.pdf-4-FGFR1

Genes (9): MAP2K1, KDM6A, MAP2K4, KIT, KLF5, MAP2K2, KMT2B, KMT2D, KRAS
Column: 13073_2024_1413_MOESM1_ESM.pdf-4-HOXB13

Genes (9): MSH6, MSH3, MUTYH, MRE11, MET, NBN, MSH2, MLH3, MLH1
Column: 13073_2024_1413_MOESM1_ESM.pdf-4-MAP3K1

Genes (9): PIK3CA, NFE2L2, POLD1, PMS2, POLE, PAIP1, NTHL1, PALB2, NRAS
Column: 13073_2024_1413_MOESM1_ESM.pdf-4-NF1

Genes (9): RAD54L, PTEN, RB1, RAD51C, PSMC3IP, RAD51, RAD51D, RAD51B, PTPRD
Column: 13073_2024_1413_MOESM1_ESM.pdf-4-PPP2R2A

Genes (9): RPS20, RHOA, RHOB, RXRA, RUNX1, SF3B1, RET, RINT1, SLX4
Column: 13073_2024_1413_MOESM1_ESM.pdf-4-RECQL

Genes (7): TSC1, STAG2, TXNIP, TP53, STK11, TOP1, ZFP36L1
Column: 13073_2024_1413_MOESM1_ESM.pdf-4-SMAD4

Paper: PMC11657106
